Paper: PMC6939129
Source: Rummagene, which extracts columns of genes from supplementary tables. Genes are given as human symbols even where the study used another organism, and not in the table's order.

Column: v1.xml-Table_1-Gene_Name
Genes (23): AARS1, CLP1, DCTN1, DNAJB2, DYNC1H1, FIG4, GARS1, GTPBP2, HARS1, HSPB1, HSPB3, HSPB8, IGHMBP2, KARS1, KIF1A, KIF5A, LTN1, NEFH, NEFL, NEMF, SPG11, VCP, YARS1

Column: v1.xml-Table_1-Disease-Association
Genes (15): AARS1, FIG4, GTPBP2, HARS1, HSPB1, HSPB8, IGHMBP2, KIF1A, KIF5A, MARS1, MECP2, NEFH, NEFL, SPG11, TRPV4
